Paper: PMC10995311
Gene lists read by software from the paper's tables and supplementary files (Rummagene). Names were converted to human gene symbols, whatever the organism studied; row order is not kept.

Column: Table2.XLSX-IMATP_vs_NAG-SYMBOL
Genes (49): ACTB AMBP APOA4 APOB AZGP1 BLMH C1orf56 C3 CCDC126 CCN2 CFP COMP CSTB DDT EFEMP1 F13A1 FCGR3A FLG2 FN1 GCA GRN HBG1 ICAM2 IGFBP5 ITM2B LTBP1 LUM MMRN1 MPO MSLN PDCD6 PEPD PGLYRP2 PON1 PPBP RPS27A SAA1 SELENBP1 SELENOP SEPHS2 SERPINA4 SERPINA7 SERPINC1 SERPIND1 SERPINF1 SERPINF2 SLC38A10 SOD3 VTN

Column: Table2.XLSX-EGC_vs_NAG-SYMBOL
Genes (52): AHSP AMBP APOA4 APOB AZGP1 B2M BLMH C1orf56 C3 CASP14 CCDC126 CCN2 CDH13 COMP DDT F9 FCGR3A FGA FLG2 GLRX HBG1 HP HPR ICAM2 IGFBP5 LGALS3 MIF MPO MSLN NUTF2 ORM1 ORM2 PDCD6 PEPD PGLYRP2 PON1 PPBP RPS27A S100A4 S100A7 SAA2-SAA4 SELENBP1 SERPINA3 SERPINA4 SERPINA6 SERPINA7 SERPINC1 SERPIND1 SLC38A10 SOD1 SOD3 VTN

Column: Table2.XLSX-EGC_vs_IMATP-SYMBOL
Genes (7): ACTB ADIPOQ AFM FN1 MMRN1 SBSN TFF3

Column: Table3.XLSX-IMATPvsNAG_EGCvsNAG_common-SYMBOL
Genes (32): AMBP APOA4 APOB AZGP1 BLMH C1orf56 C3 CCDC126 CCN2 COMP DDT FCGR3A FLG2 HBG1 ICAM2 IGFBP5 MPO MSLN PDCD6 PEPD PGLYRP2 PON1 PPBP RPS27A SELENBP1 SERPINA4 SERPINA7 SERPINC1 SERPIND1 SLC38A10 SOD3 VTN

Column: Table3.XLSX-IMATP_vs_NAG_exclusive-SYMBOL
Genes (17): ACTB CFP CSTB EFEMP1 F13A1 FN1 GCA GRN ITM2B LTBP1 LUM MMRN1 SAA1 SELENOP SEPHS2 SERPINF1 SERPINF2

Column: Table3.XLSX-EGC_vs_NAG_exclusive-SYMBOL
Genes (20): AHSP B2M CASP14 CDH13 F9 FGA GLRX HP HPR LGALS3 MIF NUTF2 ORM1 ORM2 S100A4 S100A7 SAA2-SAA4 SERPINA3 SERPINA6 SOD1

Column: Table7.DOCX-0-Symbols
Genes (11): FCGR3A FGA HP LGALS3 MIF MSLN ORM1 PPBP S100A4 SOD1 SOD3

Column: Table6.XLSX-Consistent_proteins-Gene
Genes (26): ACTB AHSP AMBP APOA4 B2M BLMH C1orf56 COMP CSTB DDT FCGR3A FN1 GCA GLRX ICAM2 LGALS3 MSLN NUTF2 PDCD6 PEPD RPS27A S100A4 S100A7 SERPINA4 SOD1 VTN

Column: Table6.XLSX-Inconsistent_proteins-Gene
Genes (17): APOB AZGP1 C3 CCDC126 FLG2 HBG1 IGFBP5 MPO PGLYRP2 PON1 PPBP SELENBP1 SERPINA7 SERPINC1 SERPIND1 SLC38A10 SOD3

Column: DataSheet1.PDF-3-COMP
Genes (9): AHSP BLMH FCGR3A GLRX LGALS3 NUTF2 S100A4 S100A7 SOD1

Column: DataSheet1.PDF-3-UMAP2CSTB
Genes (8): ACTB APOA4 C1orf56 DDT MSLN PEPD SERPINA4 VTN

Column: DataSheet1.PDF-4-APOA4
Genes (5): MSLN PDCD6 PEPD SERPINA4 VTN

Column: Table4.XLSX-sheet1-IMATP_vs_NAG_group
Genes (11): ACTB APOA4 C1orf56 CSTB DDT GCA MSLN PDCD6 PEPD SERPINA4 VTN

Column: Table4.XLSX-sheet1-EGC_vs_NAG_group
Genes (20): AHSP AMBP APOA4 B2M BLMH COMP FCGR3A GLRX ICAM2 LGALS3 MSLN NUTF2 PDCD6 PEPD RPS27A S100A4 S100A7 SERPINA4 SOD1 VTN
